Gene lists read by software from the paper's tables and supplementary files (Rummagene). Names were converted to human gene symbols, whatever the organism studied; row order is not kept.

Genes (5): GAST, GHRL, MUC5AC, MUC6, SST
Column: v1.xml-Table_4-Antral_epithelium

Genes (8): ATP4A, ATP4B, BHLHA15, GHRL, MUC5AC, MUC6, PGC, SST
Column: v1.xml-Table_4-Fundic_epithelium

Paper: PMC7951181
